Paper: PMC5749161
Source: Rummagene, which extracts columns of genes from supplementary tables. Genes are given as human symbols even where the study used another organism, and not in the table's order.

Column: supp_gad.305813.117_Supplemental_Table_S2.xlsx-CLOCK_DEG_database-Supplemental_Table_S2_Differentially_expressed_genes_database_and_gene_set_intersections
Caption: Supplemental Material
Genes (559): A2M ABHD13 ACBD7 ACO1 ACTA2 ADAMTS14 ADPGK ADSS2 AHNAK AHNAK2 AK5 AK8 AKAP7 AKT3 ALDH3B1 ALDOC ALG2 ALPK2 AMOT ANG ANKRD1 ANKRD33B ANKRD52 ANKRD65 ANO5 AP2A1 AP4E1 APAF1 APLN APOBEC3C APP AQP4 ARHGAP19 ARHGAP20 ARHGAP42 ARHGEF10 ARMH1 ASPM ATP11A ATP1A2 ATR B3GALNT1 B4GALT1 BAX BHLHE41 BLM BLTP2 C1S C2orf72 C2orf81 C5 C6orf118 C7orf57 CACNA2D1 CADM2 CALD1 CAMK2A CAV1 CAV2 CAVIN2 CBFB CBLN4 CCDC117 CCDC181 CCDC191 CCDC81 CCDC89 CCL2 CCN1 CCN2 CCNC CCND1 CD34 CD44 CD59 CDC14A CDC14B CDH1 CEMIP CENPE CENPF CEP20 CFAP107 CFAP126 CFAP221 CFAP276 CFAP418 CFAP54 CFAP70 CFAP91 CHODL CHST7 CIITA CLDN2 CLEC19A CLIP1 CLOCK CMYA5 CNIH1 CNN2 COL14A1 COL1A1 COL4A5 COL8A1 COL8A2 COMMD2 COQ10B COQ2 CORO1C CPA4 CPD CPPED1 CRHBP CRIM1 CRISPLD1 CSMD3 CTDSPL2 CTF1 CTPS2 CUL7 CXCL14 CXCL8 CYP26B1 CYTL1 DBP DDX21 DENND4B DEPTOR DGCR8 DHTKD1 DIO3 DISC1 DNAAF11 DNAH11 DNAJA3 DNAJB6 DNAJC16 DNAJC22 DNAL1 DPCD DR1 DRC1 DRC10 DRD2 DTX4 DUSP10 DUSP16 ECRG4 EDN1 EFCAB10 EFCAB11 EFHC1 EFR3A EGR1 EGR2 EIF4G2 EIF5A2 ELL2 ELMOD2 EMP2 ENPP2 ENTPD1 ESCO1 ESRRG EVC F11R FABP7 FAM107A FAM114A1 FAM43B FANK1 FBXO32 FBXW10 FERMT1 FGD1 FGF1 FGF13 FGF19 FGFBP3 FKBP5 FLACC1 FLNA FLOT2 FNBP1 FNDC1 FOLR1 FOXJ1 FOXK1 FOXN2 FSCN2 FUCA1 FURIN FYCO1 FZD6 G0S2 GABRQ GAL3ST4 GALNT10 GALNT11 GALNT15 GALNT5 GBP1 GCC2 GCSH GDPD5 GFPT2 GJA1 GKAP1 GLIPR1 GLIS2 GNPTAB GPC4 GPC5 GPD1L GPR158 GPR183 GPR3 GRIK1 GRIN2A GSKIP GSTM4 GTF2E1 HACD2 HAP1 HAS2 HBB HBEGF HIC1 HIPK3 HLA-DOA HLA-DQB1 HLA-DRB5 HLF HMG20A HMMR HMOX1 HOGA1 HPD HPRT1 ID3 IDS IFRD2 IGFBP5 IKBKE IL1R1 IPMK IRF2 ISYNA1 ITGA1 ITGA3 ITGB5 ITIH5 ITM2C ITPR1 JAM3 KANK1 KANK2 KBTBD4 KCNJ10 KCNN3 KCTD1 KCTD21 KIF16B KLHDC10 KLHDC9 KREMEN1 LATS2 LAYN LCOR LCTL LGALS1 LGMN LHFPL1 LIAT1 LIFR LIPT2 LIX1 LMOD1 LOXL4 LPCAT1 LRAT LRATD2 LRRC10B LRRC9 LRRIQ1 LRRN3 LYPD6 MAL2 MAN2C1 MAP2K7 MAP7 MAPK4 MARVELD3 MBTPS1 MBTPS2 MDH1B MEGF10 MEST MET MFAP4 MFSD2A MMP19 MMP24OS MNS1 MOB1B MOB4 MORN3 MOXD1 MR1 MRPL12 MSMO1 MTFP1 MTPN MTUS1 MYCL MYLK MYO1E NAA15 NACC2 NADK2 NAP1L4 NCK1 NCOA4 NEBL NEFM NEK11 NEK7 NHERF1 NIBAN1 NIPAL3 NME5 NOLC1 NPHP1 NPTN NPTX2 NPY2R NR1D1 NR1D2 NR2F6 NRBF2 NRP2 NUDT18 NUDT19 NUP62 NWD1 OAS2 OAS3 OGFRL1 OLFML2A OPN3 OSTM1 OXSR1 P2RX7 PACRG PAMR1 PAQR6 PCDH19 PCDHGC5 PCGF5 PCP4 PCYOX1L PDE4A PDGFRB PDP2 PER1 PER3 PERP PET117 PGAM2 PGD PHF7 PI15 PI4K2B PIAS4 PIGB PIH1D2 PIK3R2 PIP4K2C PLAG1 PLAU PLEKHA3 PLEKHA7 PLEKHB2 PLS1 PLSCR4 POC1A PODXL PPIL6 PPP1R1B PPP1R3B PRDX3 PRKCD PRODH PRR32 PRRG1 PRSS23 PSTPIP2 PTPN14 QSER1 QSOX2 RAB11FIP1 RAB36 RABGAP1 RAP2A RASL10B RBM24 RBMS1 RBP7 RCAN2 RCAN3 RCN2 REC8 RELL1 RFTN2 RGS4 RGS5 RHOBTB2 RHOQ RIBC1 RNASE4 RNF11 RNF141 RNPEP RPE65 RRAS RSPH1 RSPH3 RSPH4A RTN4RL2 RTP1 SAMD11 SAMD15 SAMTOR SAT1 SCD SCG2 SCML1 SCN4B SDC2 SDC4 SDE2 SEC23A SEMA3C SERINC5 SGPP1 SHROOM3 SLC10A3 SLC15A4 SLC17A5 SLC20A2 SLC22A5 SLC22A6 SLC24A1 SLC25A40 SLC29A1 SLC29A2 SLC2A3 SLC2A5 SLC35F5 SLC39A11 SLC39A12 SLC39A14 SLC4A4 SLC6A9 SLFN12 SMIM10L2A SMIM3 SMPD2 SNX16 SNX24 SOS2 SOX13 SOX3 SPA17 SPAG8 SPATA6 SPDYA SPEF2 SPOCD1 SPTSSA SQOR SRD5A1 SRSF8 STAC2 STEAP3 STIL STING1 STRIP2 STX11 STX12 SULF1 SUSD6 SYT4 SZRD1 TAF9B TAGLN TEF TEKT2 TENT5B TESK2 TET3 TGFA TGFBR3 THBS1 THUMPD1 TIMP4 TIPE1 TMED9 TMEM138 TMPRSS7 TMTC2 TMTC3 TMX1 TNFRSF10B TNFRSF10D TNNC1 TOB1 TP53BP1 TPM1 TPM2 TPPP TPRG1L TPST1 TRADD TRAM2 TRAPPC6A TRIL TRIM14 TRMT112 TTK TXLNA UBE3C UBL3 UCP2 UGDH UHMK1 VAMP5 VASH1 VASN VEPH1 VEZT VSIG10L VSIR VSTM4 WBP1L WBP2 WDR86 WT1 WWC1 WWC3 XPO6 YARS2 ZDBF2 ZDHHC20 ZEB1 ZHX1 ZNF185 ZNF474 ZNF488

Column: supp_gad.305813.117_Supplemental_Table_S1.xlsx-CLOCK_ChIP_database-Supplemental_Table_S1_ChIP_seq_database_and_gene_set_intersections
Caption: Supplemental Material
Genes (259): ACTB ACTMAP ADI1 ALCAM AMDHD2 ANGPTL6 ANKS3 APBB3 APC ARF4 ASPH ATAD3B ATP5F1D B9D1 BAHCC1 BAX BHLHE41 BIRC6 BLOC1S3 BNIP3 BORCS6 BSG CA11 CASC3 CBFA2T2 CBS CCDC85B CCDC86 CDK4 CDKN2D CENPU CFAP157 CFAP97 CIART CIPC CLEC11A CRTC1 CRY1 CRY2 CUL9 CWH43 DAZAP1 DBF4 DBP DCPH1 DDB1 DDI2 DEFB115 DHDDS DIP2A DNAJC16 DRAP1 DUSP8 DYSF ECSIT EEF1AKMT1 EGLN2 EIF3K ENTPD6 ERLIN1 ERLIN2 ERMARD ERP29 EXOC8 EXOSC2 EXOSC5 FAM13A FAM174C FAM76A FBRS FIBP FLRT1 FLYWCH1 FNIP1 FOXRED2 FRMD8 GCDH GCLC GET4 GNB1L GPI GPR146 GPSM3 GRB2 GTF2A1 GTF3A GTPBP1 GZF1 HEMK2 HEXIM2 HLF HMGCR HMGN2 HNRNPL HNRNPU HSF1 HSF2 HSPH1 IFT38 IFT54 IGSF8 ILF3 INSR IRF2BPL IRF3 IRF4 IRGQ ISCU ISOC2 ITPR2 JUNB KDM4B KDM6B KHDRBS1 KHK KIFC1 KLF15 KLHDC10 KLHDC4 LDB1 LDLR LIAT1 LIN54 LONP1 LRFN3 LRFN4 LRRC27 LTAP1 MAP2K7 MAPK6 MAPT MAX MBD6 MED26 MEIS2 MNT MRPL45 MRPS23 MSL1 MTRR NAPA NDUFV2 NDUFV3 NPEPPS NPM1 NR1D1 NR1D2 NRAS OCIAD1 OSGIN1 OXNAD1 P4HB PAICS PAPSS1 PARN PC PDCD4 PER1 PER2 PER3 PES1 PHF12 PHF23 PIK3IP1 PIP4P1 PLCG1 POLA2 POLI POLR3G POLR3H POP7 POU3F1 PPA1 PPFIA4 PPP1R10 PPP2CA PPP2R2D PPP6R1 PRMT2 PRPF3 PRRG2 PSMC4 PTBP1 PTMA RABEP1 RAD52 RALGDS RANBP3 RBSN RFESD RFX2 RGR RNF14 RNFT2 RNH1 RPN1 RRP9 RSBN1 RSL1D1 SAFB2 SCAF11 SCAP SEC31A SELENOS SENP3 SERTAD2 SH3GL1 SH3YL1 SIAH2 SKI SLC25A39 SLC30A1 SLC39A13 SMARCA4 SMG9 SNRPE SPEN SPHK2 SPRY3 SPTBN4 SRCAP SRGAP3 SRRM1 SSPN STAG1 STAT1 STX12 STX4 SUMO2 SURF6 SYNRG TAX1BP3 TEDC1 TEF THAP8 THRA TIMM22 TIPARP TOB2 TOMM20 TRAPPC6A TRMT61A TRPC4AP TSLIG3A TTLL4 TXNIP USP36 USPL1 VAMP3 WIPI2 XPO1 XPO5 XRCC5 YIF1B YJU2B ZBTB25 ZNF395 ZNF706 ZNF771
